Gene lists read by software from the paper's tables and supplementary files (Rummagene). Names were converted to human gene symbols, whatever the organism studied; row order is not kept.

Genes (10): INHBB, HPRT1, B2M, INHBA, ACTB, TBP, INHBE, GAPDH, INHBC, INHA
Column: bjc201153x2.doc-0-Gene_symbol
Caption: Click here for additional data file

Genes (9): ABCG1, DEFA5, DEFA1, DEF8, DEF6, ABCA2, ABCB7, ABCA3, DEFA4
Column: bjc201153x2.doc-1-Array_position
Caption: Click here for additional data file

Paper: PMC3078591
